Paper: PMC12074030
Source: Rummagene, which extracts columns of genes from supplementary tables. Genes are given as human symbols even where the study used another organism, and not in the table's order.

Column: medi-104-e42409.nxml-Table_1-Protein
Genes (9): SWAP70, TNFAIP8, CSF3, DBN1, DAG1, CXCL17, SERPINA1, SERPINA6, BTN1A1
